Paper: PMC8742236
Gene lists read by software from the paper's tables and supplementary files (Rummagene). Names were converted to human gene symbols, whatever the organism studied; row order is not kept.

Column: JCMM-26-133.nxml--id
Caption: analysis to determine the optimal 7 genes and risk calculation formula (Figure 4C, Table **2**)  Parameters of the pyroptosis gene signatureCASP3CASP6CASP8CASP4PRKACAELANECASP9
Genes (7): CASP3, CASP4, CASP6, CASP8, CASP9, ELANE, PRKACA
